Paper: PMC13513288
Gene lists read by software from the paper's tables and supplementary files (Rummagene). Names were converted to human gene symbols, whatever the organism studied; row order is not kept.

Column: v1.xml-Table_5-Protein_Name
Genes (14): SAA1, PDLIM2, UBQLN1, ABCB8, AR, PTGES2, UCN3, MAD2L1BP, ADCK5, MPP4, CLIC2, ARFGAP3, METTL26, SNF8

Column: v1.xml-Table_6-Protein_Name
Genes (10): MEF2A, AR, MECP2, GRHL3, CTDSPL2, E2F3, SAA1, GTF3C6, PSG3, FAM181B
